Paper: PMC9081075
Source: Rummagene, which extracts columns of genes from supplementary tables. Genes are given as human symbols even where the study used another organism, and not in the table's order.

Column: 41181_2022_Article_163.nxml--Target
Genes (5): CCR2, CD163, CD68, CSF1R, MRC1
